Paper: PMC5576694
Gene lists read by software from the paper's tables and supplementary files (Rummagene). Names were converted to human gene symbols, whatever the organism studied; row order is not kept.

Column: pone.0182885.s001.docx-0-GENE
Caption: mutation in the pre-treatment biopsy. This revealed presence of 284 mutations in 68 genes (**S1 Table**)  Recurrently mutated genes in tumor samples from patients resistant to afatinib without information from primary biopsies using whole exome sequencing chrom, chromosome; pos, bp location; ref/alt, reference and altered nucleotides at mutated position; AA change, amino acid change; CADD, Combined Annotation Dependent Depletion score; CADD score ≥10 indicates a position within the top 10% most deleterious mutations.A score of ≥20 indicates a position within the top 1% most deleterious mutations.(DOCX)  Click here for additional data file
Genes (68): ADAMTS12, ADAMTS2, ADGRV1, ANKRD36C, ARHGAP32, ASTN2, C4BPB, CACNA2D1, CD55, CDC27, CNKSR3, CNN2, COL4A5, CUL7, DOCK2, DYNC2H1, EGFR, EML6, EMP2, EPB41, EVPL, FASLG, FZR1, HERC2, HLA-B, HLA-DQA1, HLA-DRB5, HNRNPCL1, HYDIN, IL33, INVS, KCNT2, KLHL23, KNDC1, LAMA3, MGA, MROH2B, MST1, MUC12, MUC16, MUC5B, MUC6, NEFH, NHSL2, NLGN4X, OR2T4, OR4C5, OR8U1, PKHD1L1, PRSS1, PRSS3, RELCH, RNMT, ROBO2, SP8, TAS2R31, TAS2R43, TAS2R46, TEX15, TP53, TPSB2, TTN, USH2A, USP24, VPS13A, ZNF611, ZNF679, ZNF880
